Paper: PMC11370539
Gene lists read by software from the paper's tables and supplementary files (Rummagene). Names were converted to human gene symbols, whatever the organism studied; row order is not kept.

Column: nihpp-2024.08.21.608971v1.nxml-Table_1-Antigen
Genes (6): ANPEP, CD68, GFAP, IGFBP5, PECAM1, SLC6A1
